Paper: PMC7418375
Gene lists read by software from the paper's tables and supplementary files (Rummagene). Names were converted to human gene symbols, whatever the organism studied; row order is not kept.

Column: 40463_2020_Article_454.nxml--Condition_name
Caption: different conditions with varying combinations of implant location (TM, RS, or MF), lift thickness (**1**)  Location, lift thickness, and screw type for each test conditionC1C2C3C4C5C6C7C8
Genes (6): C6 C4A C2 C7 C5 C3
